Paper: PMC12398484
Gene lists read by software from the paper's tables and supplementary files (Rummagene). Names were converted to human gene symbols, whatever the organism studied; row order is not kept.

Column: 42003_2025_8760_MOESM2_ESM.xlsx-sgRNA_Library-gene_name; 42003_2025_8760_MOESM2_ESM.xlsx-MaGeCK_Results-id; 42003_2025_8760_MOESM2_ESM.xlsx-Fig3_Clusters-Gene; 42003_2025_8760_MOESM2_ESM.xlsx-Fig4D-Gene
Genes (599): ACSF3 ADAM19 ADAM8 ADNP AEBP2 AHR ANGPT4 ANKLE2 ANKRD26 ARG1 ARNT ATF1 ATF2 ATF3 ATF4 ATF5 ATF6B ATF7 BACH1 BACH2 BARX2 BATF BATF2 BBX BCL6 BCL6B BHLHE40 BIN3 BMAL1 BNC2 BSPH1 CACNG7 CASP2 CASP3 CBFB CCL20 CDC123 CDC27 CDC45 CDC5L CDKN2C CEBPG CEBPZ CLEC1B CLN8 CNBD1 CPLX4 CREB1 CREB3 CREB3L1 CREB3L2 CREB3L4 CREBL2 CREBZF CTCF DBP DLX5 DMRT2 DMRT3 DMTF1 DONSON DPF2 DR1 DRAP1 E2F1 E2F3 E2F4 E2F5 E2F6 E4F1 EBF1 EEF2 EGR1 EGR3 EIF2S1 ELF1 ELF3 ELF4 ELK1 ELK3 ELK4 EMX2 EPAS1 ERF ERG ESR2 ESRRA ETF1 ETS1 ETS2 ETV1 ETV3 ETV6 EZH1 EZH2 FAM184B FIZ1 FLI1 FOS FOSB FOSL2 FOXA3 FOXB1 FOXC2 FOXD3 FOXJ1 FOXJ2 FOXJ3 FOXM1 FOXN2 FOXO3 FOXO4 FOXP1 FOXP3 FOXP4 FOXS1 GABPA GAD2 GAP43 GATA3 GATA6 GLI1 GLI3 GLIS2 GMEB1 GMEB2 GNAL GRHL2 GZF1 HBP1 HES1 HES2 HES4 HESX1 HEY1 HEY2 HEYL HHEX HIC2 HIF1A HIF3A HINFP HIVEP2 HIVEP3 HLF HLX HMBOX1 HOXA2 HOXA3 HOXA4 HOXA5 HOXA7 HOXB2 HOXB3 HOXB4 HOXB7 HOXB9 HOXC4 HOXC5 HOXC6 HOXC8 HOXC9 HOXD1 HOXD3 HOXD4 HPGD HSF1 HSF2 HSF4 HSPE1 ID1 ID2 ID3 IFNB1 IKZF1 IKZF2 IKZF3 IKZF5 IL33 INSL6 IRF1 IRF2 IRF3 IRF4 IRF6 IRF7 IRF8 IRF9 IZUMO3 JDP2 JUN JUNB KCMF1 KCNMB1 KCNMB2 KIAA1755 KIF11 KLF10 KLF12 KLF15 KLF3 KLF4 KLF5 KLF7 KLF9 LEF1 LMO7 LYL1 MAF MAFB MAFF MAFG MAFK MAX MECOM MEF2A MEF2B MEIS1 MEIS2 MEIS3 MEOX1 MEOX2 MGA MGST1 MGST2 MIER1 MIER3 MITF MLX MLXIP MLXIPL MNT MPC1 MPC2 MSC MSX1 MTF1 MXD1 MXD3 MXD4 MXI1 MYB MYBL2 MYC MYNN MZF1 NAALADL2 NELL1 NELL2 NEUROD1 NFAT5 NFATC1 NFATC2 NFATC3 NFATC4 NFE2L1 NFE2L2 NFE2L3 NFIA NFIC NFIL3 NFIX NFKB2 NFX1 NFYA NFYC NHLH1 NLK NLRP14 NPAS2 NR1D1 NR1D2 NR1H2 NR1H3 NR2C1 NR2F1 NR2F2 NR3C1 NR4A3 NR6A1 OSR1 OSR2 OVOL2 PAFAH1B1 PARVG PATE1 PATZ1 PBX1 PBX3 PDCD10 PDIA5 PDIA6 PDLIM3 PKNOX1 PKNOX2 PLAGL1 PLAGL2 PLEKHA1 PLGRKT PLSCR4 POU2F1 PPARA PPARD PPARG PPP1R17 PRDM1 PRDM2 PRDM4 PROX1 PRPF38A PRRX1 PSMA1 PSMA3 PSMA6 PSMB3 PTEN PUF60 RARA RARG RBAK RBPJ RCOR2 RCOR3 REL RELA RELB RERE REST RFX5 RFX7 RLF RNF144A RORC RPA1 RPL11 RPL13 RPL15 RPL23 RPL31 RPL4 RPL8 RPS11 RPS12 RPS19 RPS2 RPS20 RPS27A RPS29 RPS6 RPS8 RPS9 RRM1 RRM2 RUNX1 RUNX3 RXRB SALL1 SATB1 SEMA5A SERPINA11 SERPINA12 SERPINH1 SF3B5 SIAE SIX5 SLCO1A2 SMAD1 SMAD2 SMAD3 SMAD4 SMAD5 SMCP SMU1 SNAI1 SNAI2 SNAPC4 SNRNP200 SNRPA1 SNRPD1 SNU13 SOX15 SOX17 SOX18 SOX2 SOX4 SP1 SP2 SP3 SP6 SPI1 SPP2 SPRYD7 SREBF1 SREBF2 SRF STAT1 STAT2 STAT3 STAT5A STAT5B STAT6 SYNDIG1 TAL1 TBX2 TBX21 TCF12 TCF21 TCF3 TCF4 TDRP TEAD1 TEAD2 TEAD3 TEX30 TFAM TFAP4 TFCP2 TFDP1 TFE3 TFEB TFEC TGIF1 TGIF2 THAP1 THRA TNFRSF1A TNNI2 TP53 TRERF1 TRHR TRPS1 TSC22D1 TSC22D2 TSC22D3 TSC22D4 TSHZ2 TSHZ3 TXNL4A UBL5 UBTF USF1 USF2 VAMP5 VEZF1 VGLL4 WEE1 WIZ XBP1 YBX1 YY1 ZBTB11 ZBTB12 ZBTB16 ZBTB17 ZBTB2 ZBTB20 ZBTB24 ZBTB25 ZBTB33 ZBTB34 ZBTB35 ZBTB37 ZBTB38 ZBTB39 ZBTB41 ZBTB43 ZBTB44 ZBTB46 ZBTB48 ZBTB49 ZBTB5 ZBTB6 ZBTB7B ZBTB8A ZBTB9 ZEB1 ZEB2 ZFP1 ZFP2 ZFP3 ZFP36L1 ZFP62 ZFP64 ZHX1 ZHX2 ZHX3 ZKSCAN1 ZKSCAN4 ZNF133 ZNF140 ZNF142 ZNF148 ZNF165 ZNF169 ZNF174 ZNF175 ZNF18 ZNF181 ZNF184 ZNF189 ZNF197 ZNF200 ZNF202 ZNF205 ZNF212 ZNF219 ZNF23 ZNF235 ZNF24 ZNF263 ZNF268 ZNF274 ZNF276 ZNF277 ZNF3 ZNF300 ZNF304 ZNF317 ZNF32 ZNF331 ZNF34 ZNF345 ZNF35 ZNF354A ZNF366 ZNF383 ZNF384 ZNF385A ZNF394 ZNF395 ZNF398 ZNF408 ZNF41 ZNF410 ZNF420 ZNF423 ZNF436 ZNF438 ZNF444 ZNF45 ZNF451 ZNF462 ZNF467 ZNF484 ZNF496 ZNF502 ZNF507 ZNF513 ZNF518A ZNF521 ZNF526 ZNF527 ZNF554 ZNF555 ZNF565 ZNF566 ZNF567 ZNF569 ZNF570 ZNF575 ZNF576 ZNF582 ZNF583 ZNF593 ZNF605 ZNF613 ZNF614 ZNF618 ZNF621 ZNF622 ZNF624 ZNF639 ZNF644 ZNF652 ZNF653 ZNF664 ZNF667 ZNF668 ZNF677 ZNF687 ZNF689 ZNF691 ZNF697 ZNF7 ZNF703 ZNF713 ZNF74 ZNF76 ZNF771 ZNF784 ZNF79 ZNFX1 ZSCAN12 ZSCAN16 ZSCAN2 ZSCAN20 ZSCAN21 ZSCAN29 ZZZ3
